Gene lists read by software from the paper's tables and supplementary files (Rummagene). Names were converted to human gene symbols, whatever the organism studied; row order is not kept.

Genes (7): RAD52 NOLC1 EXOC1 E2F8 TUBA1A JUP UBE3B
Column: v1.xml-Table_1-Gene

Genes (242): TMEM169 TCF7 CIDEC PTPN5 TRUB2 UBE3B H2AZ1 CLIP2 RB1CC1 CCR6 PDE10A KIDINS220 NEDD8 ZNF652 PABPC1 TGFB1 ZC3H8 CCL4 PTPDC1 RPL15 OPRK1 SGCZ CCNA1 JUP CENPF PER3 ALB TAF1C NOLC1 FBLN2 PLEKHO1 LIG1 CCDC141 SON PDZRN3 HNF1A TPM2 SCRIB SBF1 ATAD2 THOC2 LRRIQ1 CLK3 CIMIP3 ACTG1 TMC5 RPL6 ARHGAP6 KIF19 CDCA8 CISD3 ASAP2 HINT1 NCOA4 MAP3K19 DNAH10 HTR1B CISD2 SPEG PRPSAP1 TES RPSA ARPC3 WDR72 PARD6B NCAPD2 ACTA2 H2AX ALKBH1 RPS2 ATP13A2 NSD3 FERRY3 STAR A4GNT CFAP92 HTR3A ANKRD6 NOL12 ACTN4 CTDP1 RPS27A TUBA1A YAE1 MIF DSCAML1 UBE4B HELQ HNRNPR ATL2 AMER1 ARFGAP1 EVC SCLT1 KDM2A SFI1 TOP2A FAM193A CHRDL1 SMTN STK4 CEP128 SMARCAD1 CD109 LAMA3 CYFIP2 NKRF OGFOD2 CCT3 RXRA ACTR2 RPL27 QRICH1 DRC9 IQCH TBX3 RAP1GAP STAT2 FRMD5 MICAL2 DNA2 SECISBP2 N4BP2 ATP11C ABCA13 POLB PNRC1 PDCL TDP1 WBP4 OGFRL1 ARHGEF10 TNFRSF21 PRDX1 ARL10 NFX1 GOPC ARHGAP39 PRPF6 MLANA RCOR1 SINHCAF EML3 PSMD11 TRAF5 H2AZ2 SMC4 JAKMIP1 RPS11 STX17 LMOD1 ZNF687 DIS3L ETAA1 ERCC6L SPTY2D1 RPS4Y1 RXRG CZIB FAM120B KMT2C TCF20 SF3B3 GALNT2 RPL24 USP48 NSMAF DIXDC1 BRWD3 HSPB2 PRG4 DDX10 EXOC1 SPAG17 NGLY1 E2F8 SIX5 FAM193B FHOD3 NSD2 TFAP2D KIAA1671 TINAG TUBB2A TIMELESS SACK1G RPS4X CHMP2B PCNT SPTLC1 CCDC18 LCA5 RBM23 CAPZB ANXA5 MYT1L CDCA7 SCAPER KMT2D MX1 ZNG1A CCN4 WNK2 NUBP1 ARPC5 CHGA RPL3 CBX3 RGS9BP ZNF692 FAM181B MYL9 FAM110D PHACTR2 GEMIN2 TESK2 PTPN13 CSK TMEM221 GK5 CRYBG3 GCNA RAD52 CCDC170 GLP1R SPEF2 PCGF3 TMEM94 REM1 PIKFYVE IL1RAP SYNCRIP ZNF740 FRMPD3 XYLB MKNK2 GKAP1 ST18 EGFLAM IFT74 GIT1 MIA3
Column: mmc2.xlsx-cap特有-Unnamed_6; mmc2.xlsx-cap特有-Unnamed_7

Genes (8): NOLC1 UBE3B TUBA1A E2F8 RB1CC1 JUP RAD52 EXOC1
Column: mmc5.xlsx-Sheet1-node1

Genes (69): EXOC2 NRBF2 APC NOLC1 TUBB4B GART FANCM E2F2 EXOC7 DNA2 ATG101 EXOC5 ATG13 JUP MAST4 RCC1L RAD51 TUBB2B RPA1 DKC1 ULK1 CALCOCO2 TUBA1A E2F7 STXBP6 EXOC3L1 UBE3B BECN1 EXOC8 DSP NOC2L DYNC1H1 ATG14 CTNNB1 PLK1 CDH2 ULK2 TJP1 POLR1B UBE2V1 RSL1D1 TUBB2A E2F5 MIA3 BRCA2 CDH1 GNL3 EXOC4 CDC42 CDH5 USP30 RAD52 EXO1 E2F3 DSG2 EXOC1 DSC1 NOP56 WRN E2F4 FBXO32 E2F8 NOP58 NDUFAF7 SBF2 E2F6 TUBB RAD54L RB1CC1
Column: mmc5.xlsx-Sheet1-node2

Paper: PMC13696174
